Source: Rummagene, which extracts columns of genes from supplementary tables. Genes are given as human symbols even where the study used another organism, and not in the table's order.

Genes (1362): MFAP3, CSMD2, CX3CR1, ECHDC3, LRRC8B, PLSCR2, TSEN15, CDK6, AMD1, TMEFF2, HYDIN, BEND6, FIGN, LUZP2, C16orf82, CCDC190, CTTN, ZNF365, PHACTR2, NPLOC4, KCNK13, SOBP, MYBL1, POU3F4, NBPF10, HROB, TMEM260, MMUT, CEP350, MGAT4A, NPAT, KCNQ3, BTC, HNF1B, NR3C2, RAB29, NOVA1, GRIK1, TMEM18, LAMC2, P3H2, AARS1, TMEM200A, KDR, FAM178B, NBPF20, NMBR, ARHGAP10, NANOGP8, TIPRL, ING4, KLF15, RTTN, GARIN2, FAM3C, RNF10, WIPF1, PMS1, RPS6KA2, RAG2, MME, RAPGEF5, DOCK2, TPRG1, HMMR, TRPM7, EDNRB, STAG2, REV1, PDIA4, CDH18, SLC9A9, SLIT2, KIF26B, CEP85L, TRIM43B, GCFC2, KIF2B, COX5B, PLD5, ARAP2, GLOD4, BPNT2, DOCK8, CACNA2D1, MYOF, TMEM266, TAFA1, KLHL1, TGFBR3, SNAP91, ZFYVE9, PCSK5, ASAH2, ESR2, SCUBE2, ABHD17C, SPRED2, ARID5B, DHX36, CNTNAP5, SLC25A24, CHL1, SLC9A2, UGT2B11, LYN, DLD, FKBP4, UTRN, DNM3, COL6A3, FGF5, FBXO8, TOX4, MAP2K6, ACO1, FSCB, EIF2AK1, IL1RAPL1, OR1L3, ERBIN, NUCB1, GRAMD2B, ACTR3C, CPNE4, PPP1R14C, SLF2, PF4V1, CTNNB1, KCND2, TPK1, ERICH1, BANK1, ADGRL4, HNRNPA3, NOD1, MIMS1, ARMC2, SERPINH1, NPL, NELL2, HVCN1, CUL4B, SLC7A13, ZNF582, PLCB4, NRDC, PLOD2, INMT, PTPRO, OR2F1, TANC2, TBC1D4, SPOUT1, BICDL1, ELF3, DYSF, STX1A, CDH4, RAB3GAP2, HPSE2, PMVK, SGCD, SEM1, RALGPS2, GRHL1, HS3ST2, MTOR, LSAMP, CST9, SSBP2, DCD, TNRC6A, PIGK, PIK3CG, KCNAB1, SPTSSB, RHOBTB1, KCNMB4, KIAA1328, NELL1, CNPY3, FEM1C, C4orf33, POLQ, CRPPA, NRG3, RFX3, DHX34, ERG, MUC13, GOLGB1, ZNF248, NRCAM, FOXP1, PANK3, MON2, MYO1E, MSN, NIPSNAP1, IL1RAP, CAAP1, PAK1IP1, AZGP1, SV2B, ADGRG2, NPS, CTTNBP2, ATL1, PALLD, SNX16, SLCO2A1, CDH6, AFF3, THSD7A, DPH6, THRB, HSPA14, WSCD1, RARB, APOD, FAM174B, PDE11A, EML1, MUC4, MRPS27, DCP1A, PLCH1, ANK2, MSR1, USP46, GNPTAB, PTPRT, ZMAT3, MED27, CNTNAP2, TMEM244, PIP, TMCO4, OXCT1, CSMD3, B3GAT1, NEK10, CFAP95, UNC13C, PDK4, GCN1, NPIPA7, SERPINE3, IFT56, TRHR, IL16, TAS2R16, HSD17B2, RAB18, HIBCH, LARGE1, PHF6, FAM174A, HDGFL1, MOB3B, ZNF121, EDN1, MMD, PNPLA4, TIMD4, ZFX, AGBL4, FBXO31, CNTNAP3, NENF, PRKD1, NIPBL, SYNDIG1, KMT2E, GPAM, CNBD1, MYT1, GRIN3A, HACE1, SPEF2, SNTN, KCNT2, FYCO1, NINJ2, LCOR, SEC61A1, ANKRD6, SUGCT, BST1, UBE3B, USO1, MAGEB17, NDC1, IRX4, NUDT16, TF, SETBP1, CARD18, RIPPLY2, C1QTNF3, ST18, MRTFB, SCFD2, PHF14, MGST1, NEK11, MSL3, GFOD2, RHBDD1, PDGFC, AJAP1, INTU, RUVBL1, DMD, GMDS, FRMD4B, SKAP2, GYS2, RGS22, IGSF5, OR11G2, EFNB1, RASL11B, CFAP91, HSD17B6, GNG11, ANKRD27, NUAK1, SLITRK3, SHISA9, TRPM1, ETNK2, ARPC4, TASP1, RPP30, STK35, PPP2R3A, APP, ACTBL2, ATP8B4, MAGI3, AP2B1, POLA2, PALM2AKAP2, DYNLL2, USH2A, PABPC1, GOLIM4, BRS3, ACSL3, FHIT, SEMA3C, MAD1L1, NAALADL2, ID4, PRUNE2, CLCA1, LAMA3, ANKS1B, SYCP1, TMEM170B, HACD1, ITIH4, CD109, POLI, FNDC3A, KLHL32, CCDC179, ARHGAP6, XIAP, TTC5, TAFA5, TLE1, MLPH, HMGCLL1, DAPL1, TRPM4, MAP1LC3C, TSHZ2, LRIG1, SNX29, CHM, ADTRP, PARP11, MAP1B, CDK5RAP2, EVL, ABI3BP, ARL6, MYO3B, UBXN2B, SRRM1, VPS72, MAD2L1, ZFPM2, BMPR1A, CD55, CTNNA3, SNCAIP, ATP7B, PRLHR, ACSM1, ITFG1, SCMH1, AKAP7, DNAH5, GNGT1, ARPP21, PPP1R12A, EPHA6, ARX, PLXNC1, PENK, HRH1, ST6GAL2, MKLN1, CBLB, KRT73, ELAPOR2, FAM89A, SHH, ALB, VPS41, PNISR, PPARG, HEMK2, ZBTB40, PLEKHA6, AP1AR, CTXN3, KHDRBS2, SPART, KCNU1, SPOPL, GRIK3, TRIM36, COPS8, FOXD1, ARHGAP26, FBN1, ADGB, EGLN3, DHRS9, GRIA2, SERPINA5, PLXNA2, RHEB, BNIP2, CEP95, CDYL, LINC02210-CRHR1, COL12A1, NECTIN3, LY75, ATXN10, ULK4, ANO5, ZNF804B, CACNA1C, CACNA2D3, GPR39, BDH1, TNFAIP6, NSUN2, CRYBG1, PKP2, HACD2, SARNP, FAM227A, POTEB2, POTEC, PDSS2, GNG5, BEND2, CRCP, FCF1, SCML2, GREM1, CELF2, TMEM108, TBC1D16, SCN2A, RSPO2, PRR16, MAP2K4, SMIM30, ATXN7, ZBTB35, ST8SIA6, CCDC141, RASEF, KLF12, DLGAP2, NAMPT, LUC7L2, COX18, PDGFRL, ARRDC3, SHANK2, PWP1, GTPBP10, KPNA1, ANKRD46, ZIC3, UGT1A8, RREB1, IL20, ZNF521, LRRC4C, RORA, GPR155, TMEM117, MAEL, ATP5MC3, PRMT8, FUT9, C1orf185, NDUFB4, LAMA2, PNPT1, CDK10, RAD51B, EIF4E2, MAP3K4, FRS2, SYPL1, ANKFN1, PIAS1, CFTR, GRIK2, ACVR2A, LRRC3B, LIN28A, CRYBG3, CAPN13, SP4, TRIM42, USP34, HDGFL3, CARMIL1, PCLO, RGS7BP, ANKRD1, ZZEF1, TBC1D15, ERCC4, USP25, C1D, ATXN7L1, WDTC1, KCTD8, DUSP10, VLDLR, CDC14C, SLC25A48, TFPI, LRMDA, LTA4H, LYPLAL1, AIPL1, ZSCAN5A, INPP4B, ADAM2, GREB1L, HSD17B4, YWHAZ, PPFIA1, PAG1, USP43, GRAP2, FAM117B, COL8A1, IGF2R, EXOSC2, NR3C1, TRPS1, PTPRG, MAGI1, CNTROB, KIF1C, FZD2, SMAP1, TTC7B, BABAM2, SPSB4, DNER, RNFT2, WWTR1, TMBIM6, PLEKHO1, SERPINB1, CYP4A11, KALRN, CHCHD7, MYO1D, NHSL1, PFKFB2, RPN1, PRDM4, SCP2, CAPN8, SLC25A36, GCNT4, AKAP9, UTY, EIF3H, GSC, NRXN3, XPO4, AMMECR1L, ADGRB3, IMMP2L, NBPF8, CNGB3, CACNA1E, EVA1A, FARS2, DGKB, CYRIA, TYRP1, ADD3, ZNF277, ACAT2, TPH2, MUC19, MARK1, DSCAM, HECTD4, PLG, LRP12, C1orf141, EBF1, RASAL2, SDHAF3, RAB27A, SLC38A2, FAM3B, TRIQK, KIRREL3, ZNF716, SLC6A17, MON1B, PDZD2, RANBP17, ATR, DIS3L2, WDR11, BCL6, NPR3, ANO6, ARHGAP39, MISO1, ZNF536, KCNB1, ICOS, SNRNP48, KIF5C, ALG10B, GPBP1, KCTD16, EDEM1, ETV5, ZNF638, CDC42EP3, MIB1, XPNPEP1, COL6A6, VAV3, THSD4, CSF2RB, CFAP20DC, DAB1, SLITRK1, ADAMTS13, IL6R, TMC2, FAT3, LHPP, PROSER2, NMT1, BMPR1B, CXCL2, ATP1A2, ANKRD36, OSTC, CA10, RNF103-CHMP3, UBE2NL, LHFPL2, U2SURP, KIF16B, ITGB3BP, BCAS3, MYOC, METAP1D, MSRA, TBX15, MCCC1, UAP1, NADK2, ATP11C, ANKRD7, SEMA3D, GALNT13, RUNX1, ZFAND3, UPB1, PDE4D, TFEC, NIPSNAP2, RNF213, SMCHD1, RALGDS, EPB41, TAS2R39, TRIL, SLCO4C1, MALT1, HINT1, C12orf75, EGFR, SNX3, ADAMTSL1, NODAL, PTPRM, KLHL13, GRHL2, PARVB, EPHA7, RPS6KC1, OSBPL10, SND1, OR5AN1, ITPRIPL1, LMO3, KCNJ2, CD163L1, VDR, SUSD4, GAPT, TTC33, RPF2, CCSER1, BTLA, SAMD3, SDK1, METTL4, NUDT3, NUCKS1, PTPN3, CCBE1, ACKR3, FRAS1, CHRM3, GRHPR, ATP6V1C2, CTBP2, KMT5B, ELOF1, FCHO2, LNX2, FBXL13, ERC2, ACSM2A, GBE1, DIO2, TMCC1, CPVL, MTURN, UBN2, BRMS1L, ACOX1, ADAMTS12, ANKRD55, ARIH2, PIP5K1A, DNAJC7, TLK1, FECH, DOCK4, CHD7, VGLL4, SHISA6, FOXB1, FIGNL1, HSD17B12, MYBPC1, GLCCI1, RAB19, NTNG1, SLC35F3, RNGTT, BET1, ARL4A, CACUL1, MYSM1, OPCML, IQCB1, REEP3, GLI2, FOXD4, KIT, SMYD3, GLRX3, TTC17, FSTL1, STEAP1B, KDM3A, SLC25A13, TMC6, TEX9, HCK, ADCY2, URGCP-MRPS24, NYAP2, TUT7, INVS, PXDC1, GRXCR1, ANO2, PRXL2C, PLCB1, LYPLA1, TG, KCNS3, SLC14A2, MDFIC, ADGRL2, POTEB3, SLC22A16, SLC4A4, PLCL1, PAAF1, COBL, CLIP2, ZNF706, GPC6, FAT1, MBOAT1, CRB1, SLC37A2, MRPS6, REV3L, CHD1L, CD200, CRACDL, NOX1, JDP2, DMRTC1, HTRA4, BICD2, MYT1L, TRIM9, PCDH7, EFCAB7, SLC13A1, CD96, ARHGEF12, OR5B17, DPP10, P2RY1, PPP1R17, NBPF19, MOV10L1, TTC8, SMAD3, TSPAN7, MAP2, AGBL1, NR2C2, SEMA5B, RPF1, HS6ST2, WASHC5, PI4KA, SEMA3E, NCOR1, ABCC1, CXCL13, PAX1, ETV1, DAGLB, KCNJ3, NRIP1, HPD, PCNX2, GJD2, BMPER, SNTB1, DTNB, DPY19L2, ZNF385D, MED13L, TRIM43, NT5DC3, ARHGEF28, SAMSN1, ANKHD1, SRGAP1, CAMKK2, WDR75, PARP12, CDKAL1, SKI, BMS1, NR6A1, FNDC3B, STRN4, CCN4, NCKAP1, CLDN11, SLC36A2, UMAD1, PRKCH, ARPC5, TRAF3IP2, DIPK2A, C8orf34, PDCD6IP, PHACTR1, FKBP5, ATP6V0D2, CPM, HGF, PTK2B, SUB1, SBF2, TCHP, HHAT, VXN, DPH5, NTRK2, NCAM1, RYR2, RANBP3, FASLG, SCAP, TRAPPC3, EPHA4, POPDC2, RPH3AL, ANKRD30B, ARPC2, GADL1, DDB1, EMC2, LBP, ANGPT1, ARID1B, PAPPA2, OSBPL9, RAB40C, DNAH14, SPINK2, KLHDC4, LAMA1, TSPAN12, COL6A5, PTPN14, CD180, RIMBP2, SYT1, CIMAP2, YTHDC1, MTHFD2, STK38L, FAR2, SPIN4, ZNF280D, ENOX2, SLITRK6, INPP5A, LMF1, NOTCH2NLC, FAM110C, GMCL2, WBP2NL, SEPHS1, ITGB5, KRR1, JAZF1, NTAQ1, SNX31, LRRN2, OR4C15, LARP1B, CCDC192, PIK3AP1, PIWIL1, COA1, DAB2IP, ARID1A, CXCL1, TEX35, AP3M2, MTRES1, ITPRID1, SLC26A3, LRRFIP1, RLN1, BRD3, GSE1, NPY, AKR1D1, CCDC185, SLC30A10, VGLL3, FBXO15, DDR2, CNTLN, DCLK1, VWF, NBPF14, PIP4P2, GFM1, TCERG1, KIAA1958, IDO1, CYP11A1, CDK14, MS4A18, LOC100288966, AASS, SRD5A2, TRABD2B, LEPR, APC, FHOD3, HECW2, SLC2A14, TLR7, ZNF285, HELZ2, LANCL2, THAP12, C1orf115, TEX14, CEP295, PPP2R2C, SLC26A7, SCAF11, STAT3, DISC1, FERMT2, SLC1A6, NRDE2, JMJD7, ANKRD30A, MAOA, GPD1L, MTPN, VWA8, DCN, CFAP54, PSD3, STRIT1, SHISA3, CAMK1D, CATSPERB, NT5C1B, WLS, SLC26A4, SGCE, HPCAL1, MYLK, MARCKS, TTC29, ANKUB1, TBC1D22A, TRIP12, KCNMA1, TFAP2D, PRLR, LEKR1, AGMO, COMMD1, SLC30A1, ILDR2, PDE4B, TNR, RBMS3, LTN1, GALC, C1orf198, FGGY, SLC19A2, KRTAP13-2, CLIC5, RGS13, REPS2, C18orf63, AUTS2, IL12RB2, DNAH9, CPQ, LRATD1, DMC1, LINGO2, GTF3C5, SMYD2, RTN1, STK3, ABCB4, MEGF10, POTEA, CACNA1D, DUOX1, LAPTM5, FMNL2, HHLA2, YIPF7, POLH, TMEM132D, IQGAP2, UBE2U, XKR9, DEUP1, NEDD4L, LZTS1, CARTPT, SOX5, RSPH4A, TMEM201, AADACL2, KCNE4, BAIAP2L1, ACTL7B, LDLRAD4, PLEKHA8, SPATA13, TTI1, FOXR2, GRXCR2, SSUH2, PDGFRA, EMCN, RNF125, TRMT11, NPAS3, CNTNAP3B, CD47, TRIM24, SEC16B, EPHB2, BRD1, GLIS3, KLF8, SLC35D4, PTPRN2, EDA, LRRC49, OTX2, FSTL4, OTOGL, STK31, GRIA1, KIF18A, HAO2, NDUFA10, ADGRV1, ABCC5, PLGRKT, CAP2, C1orf21, MACF1, TMEM45A, ZC3H18, TMEM68, CALD1, DOCK3, TECTA, VPS13D, ZPLD1, DPP6, LNPK, PAH, ANXA2, FAM111B, TRIB1, EPHA3, ESRRG, GRM7, RUFY1, BIRC3, ACACA, TMEM220, VPS33B, PRKN, FBXW7, RABIF, MACROD2, RIMS2, MIA3, PNLIPRP3, SPADH, ACSM5, SKAP1, TOPAZ1, GTF3C6, BBS9, UBR3, CNTN3, CDH11, IGF2BP2, AGTPBP1, SLC15A2, BRCA1, DST, PCBP3, HCN1, RERG, TSPYL5, NANOG, SST, COL14A1, TFAP2C, PRDM6, MAN1C1, MAP3K7, TDRD10, NECAB1, BMP6, WASHC4, SERINC5, C6orf118, KCNQ5, GC, PDS5A, STPG2, LIMD1, SPATC1L, SUCLG2, TOM1L1, HS3ST4, ALCAM, ZNG1E, NACA2, C2, HGD, TNIK, MGAT4C, SCAF8, MTMR12, LPP, RNF6, ABO, SEMA6D, MRGPRD, PDZRN3, ACSF3, ATRNL1, NBPF12, KLF4, PON3, SGPP2, TOR1AIP2, PDE8B, SETD3, MRPL21, FAF2, ADGRA3, POTED, CNTN4, PRMT6, NPAS2, C2orf72, GAPVD1, TMEM26, AGTR1, PRDM13, MTERF1, RALYL, NRSN1, RNF2, RNF216, SMS, KCNH8, NSD3, BAAT, SLC2A12, EED, SRD5A1, ALKAL1, NPFFR2, PSKH2, TRRAP, POLR3A, SLC38A1, FRMD4A, ROCK1, AK7, MANEA, SHLD1, FUT8, CDRT15L2, KEL, LRRTM4, CDK19, DLG2, MPPE1, CBX5, USP10, STARD13, SLC25A21, NEO1, NR5A2, FAM163A, KMT2D, DISP1, EFHB, ANKH, GRB14, MCTP2, FAM131B, PHRF1, MYO5C, SESN1, PKHD1, RELN, MIPEP, KIAA0753, FOXP2, KCNF1, NREP, SLC15A1, MAMDC2, TMCO5A, ZBBX, SDR16C5, NUDCD3, GABRG3, FBXO48, MYRIP, GAREM1, SNX25, ADAMTS17, SEC61G, PPP1R1C, CNKSR2, RBBP8, RASSF6, NUP205, CD93, RIPOR2, MFSD1, KCND3, NIN, VIPR2, SLC16A7, TMEM17, MKRN3, CFAP221, FEN1, TNFSF4, TBXA2R, PRKG1, TAFA2, PPP1CB, SLC16A14, KCNMB2, LOC389831
Column: 41467_2020_20820_MOESM5_ESM.xlsx-Supplementary_Data_2-Unnamed_21
Caption: In SPOP-mutant prostate cancer, several dysregulated SPOP substrates (e.g., NCOA3, TRIM**2**)  Supplementary Data 2

Genes (1363): OXCT1, C1orf198, CLCA1, SPINK2, OR11G2, HACD2, HMGCLL1, SMAD3, CHN2, CHD1L, TTI1, RAD51B, STK31, VXN, NBPF10, ATP11C, GMDS, CCBE1, HS3ST4, FAM174B, EPB41, SLC9A2, KCTD16, STRIT1, MAGI1, ARIH2, CDK19, GNG11, ROCK1, RNF6, SYPL1, MYBL1, CNGB3, MUC19, FCHO2, KCNJ2, HHLA2, TRPM7, SDR16C5, CDRT15L2, HSD17B2, ACAT2, RPP30, LTN1, GRXCR1, FCF1, RASL11B, FASLG, TSPYL5, LAMA2, ALCAM, MYO5C, IGSF5, CRACDL, ARID5B, ZFPM2, DMD, MARCKS, HSPA14, TMEM45A, SPIN4, MYT1L, RNF213, IL12RB2, RIPOR2, UMAD1, THSD7A, SETBP1, DIO2, XIAP, LOC100288966, STX1A, KEL, GRAMD2B, AUTS2, TRMT11, FOXD4, CXCL1, SPOPL, ABCB4, PHRF1, RNF216, USO1, MAMDC2, GPR39, SHLD1, COBL, ST18, NR3C2, TMC2, LAPTM5, ITIH4, RAB40C, ITGB3BP, CFAP54, NR3C1, RALGPS2, KLHL13, P2RY1, RHBDD1, ZNF716, TMEM244, GADL1, GALNT13, ZNF706, FOXB1, NTNG1, WDTC1, NBPF19, PAK1IP1, NMT1, CD47, CTTN, LMO3, CXCL13, ZNF582, C1D, TFEC, RSPH4A, FAM131B, PIK3AP1, SUB1, CACNA2D1, PRDM6, FBXW7, RLN1, ZNF285, SNTB1, APOD, ACKR3, GRAP2, NR6A1, GAPT, CHCHD7, CD96, MOV10L1, ZFX, MALT1, KCNQ5, GNG5, POTEC, PCNX2, APC, SLC15A1, MEGF10, CAPN8, RHEB, MAP3K7, CDK5RAP2, STPG2, AMD1, PPARG, GRHL2, CD109, DOCK8, LCOR, EMCN, LRRTM4, PDZRN3, PPP1R17, MED13L, CFAP221, SLC35F3, NUCB1, ELAPOR2, FAF2, ACTR3C, DHX34, MIPEP, SLC35D4, EBF1, TRIQK, NEO1, KDM3A, LTA4H, SST, ING4, EED, DOCK2, KCNS3, GRIA1, FZD2, HSD17B4, PRMT8, CYP11A1, RUNX1, RPF1, IL6R, TEX14, PTPRG, ACVR2A, GRIA2, TRIM42, DUOX1, AADACL2, ABCC5, AGTPBP1, NBPF20, TMEFF2, ID4, SERPINH1, GTF3C6, ERG, BRS3, UBR3, POPDC2, PRUNE2, PPP1R14C, PHACTR2, TUT7, ADAM2, PLCH1, LRATD1, HGF, MTPN, SGCD, TRPM1, BEND6, LINC02210-CRHR1, CHRM3, CACNA1D, PIP5K1A, CDYL, SPOUT1, SNX29, NUCKS1, BNIP2, SLITRK1, CTNNA3, PAH, KDR, TOX4, ZBBX, NIPBL, BICDL1, TMCO4, COL8A1, STAG2, HACD1, COMMD1, SOBP, EPHA7, HELZ2, ABHD17C, NPY, RIMBP2, ATP1A2, TLK1, TASP1, ACSM2A, RSPO2, FNDC3B, FGF5, RTTN, PNPT1, LRRFIP1, TGFBR3, DPP10, MBOAT1, MRPS27, CSF2RB, TNR, SLC22A16, NRDC, RABIF, CTXN3, NOD1, VPS41, ACO1, ATP6V1C2, FMNL2, ERC2, PMS1, SNAP91, SLC25A13, BMPER, RERG, SMCHD1, IGF2R, ST6GAL2, KCNMB2, RHOBTB1, RAB3GAP2, POU3F4, MKLN1, CACUL1, TTC17, HDGFL3, METAP1D, CARTPT, POTEA, CYP4A11, FRMD4A, C1orf185, USP43, FRS2, WIPF1, B3GAT1, HAO2, SLC38A1, PCDH7, PON3, MAP2K6, ALKAL1, NPR3, OSBPL9, PNPLA4, ANKFN1, CNTNAP3B, KALRN, MAGI3, NCOR1, LPP, CBX5, TMEM26, USP46, AP3M2, AK7, TRPS1, PSD3, SYNDIG1, SERINC5, KCNU1, RBBP8, NELL2, NPAS3, GC, LNX2, PRKCH, SLITRK6, RAB27A, UGT2B11, GBE1, MUC13, DHRS9, C1QTNF3, ZNF277, PPFIA1, ZNF536, CNKSR2, FIGN, SMAP1, POLR3A, PTPRN2, CNTNAP2, KMT2D, ZNF121, SAMD3, NEK11, HIBCH, HEMK2, ZC3H18, CAMKK2, MME, PLXNC1, MYO1E, GLIS3, NELL1, MYOC, AKR1D1, ITGB5, MFSD1, CLIP2, YIPF7, ANKRD46, NANOG, TRHR, NMBR, COL12A1, ACACA, CEP350, CLIC5, ALG10B, DISP1, SOX5, ACTL7B, REEP3, SNX3, FAM110C, RPH3AL, CFTR, LUC7L2, JMJD7, ADGRA3, TDRD10, TLR7, DNER, MYOF, GRHPR, TMEM132D, LARP1B, RUFY1, CXCL2, FAM227A, CFAP95, KCNT2, GTF3C5, P3H2, AJAP1, STRN4, PLG, NECAB1, INPP5A, ADGRL2, TOPAZ1, ADD3, TEX9, KCNK13, NOTCH2NLC, ETNK2, MTURN, PHACTR1, MAOA, COA1, FBXO31, ANKRD6, CUL4B, SCP2, ARID1B, KIF5C, BCL6, SHANK2, SLC14A2, C1orf21, MIB1, RNF2, SPATA13, RGS13, SEC61A1, SCAF8, EFCAB7, NUAK1, MUC4, TNFAIP6, WDR11, NCAM1, GAPVD1, TMCO5A, VWA8, PDE4D, DNAH14, ACSM1, APP, TEX35, OR5B17, MTRES1, XPO4, NODAL, LY75, TRRAP, COX18, GFM1, PABPC1, JAZF1, KIF2B, GCFC2, DTNB, AKAP9, ANO5, ANGPT1, SRD5A2, WLS, DPH5, ZSCAN5A, KCNMA1, NPAS2, MIMS1, LHFPL2, FOXP2, DHX36, LIMD1, KCNQ3, PROSER2, UGT1A8, ARPC5, ILDR2, ATP5MC3, EVA1A, TRIL, GAREM1, ABCC1, DCN, TBX15, TPK1, KCNB1, GCN1, SPTSSB, VPS33B, SCN2A, PLEKHO1, CAMK1D, DOCK3, CNTN4, MISO1, EPHA3, BABAM2, RASAL2, MMD, DYNLL2, SMS, TTC8, CEP295, IGF2BP2, THSD4, GPBP1, TRIM24, MARK1, DNM3, U2SURP, TTC7B, DCP1A, TOM1L1, PAPPA2, EMC2, AP2B1, EXOSC2, ADGRL4, BTC, PIWIL1, NDUFB4, EGLN3, ANKRD30A, FOXP1, CDH4, COL14A1, SLC19A2, PTPRM, EPHA6, CDH11, SGPP2, TAFA1, PRDM13, PKP2, GLOD4, ATP6V0D2, MAN1C1, TMEM200A, PHF6, KCNAB1, EML1, PALLD, KIF1C, BANK1, PNLIPRP3, KMT2E, TMEM220, GCNT4, SCAF11, MSL3, FHOD3, BAAT, ETV5, RUVBL1, EIF3H, FNDC3A, RAPGEF5, HPSE2, EIF2AK1, DPH6, PRKG1, INVS, DLG2, TRPM4, CHM, FBXO15, KIRREL3, SYCP1, THRB, NECTIN3, ITPRID1, TMEM18, TIPRL, CDKAL1, SDK1, ATR, PPP2R3A, HCK, COPS8, ZIC3, RALYL, SHISA6, BBS9, RAG2, GREB1L, CDK14, SAMSN1, SRGAP1, NANOGP8, SEC61G, GRIN3A, LIN28A, MGAT4A, RELN, BICD2, CSMD2, MAP1B, ANKRD30B, PWP1, CCDC141, C4orf33, STK35, NPL, MACROD2, NINJ2, TBC1D15, SNX31, SERPINB1, FUT8, OSBPL10, SCMH1, PDGFRA, OR4C15, RGS22, MLPH, ANKRD7, NHSL1, CD200, RREB1, CTTNBP2, ECHDC3, ACOX1, TTC33, CNTN3, TMEM201, TRABD2B, AIPL1, MRPS6, PF4V1, FKBP4, MAP1LC3C, SLC25A36, RPS6KA2, NTRK2, UTY, AGBL1, PXDC1, BEND2, VGLL3, RGS7BP, NYAP2, DYSF, RAB19, GRXCR2, IL1RAP, NCKAP1, HSD17B12, GYS2, SCML2, ZNF638, UPB1, STEAP1B, ANKRD27, NRXN3, RAB18, PENK, LRRC49, DAGLB, HTRA4, JDP2, NDC1, SNX16, RORA, NENF, DUSP10, FHIT, OPCML, MCTP2, SDHAF3, RANBP3, FAR2, SKAP1, MS4A18, TAFA5, HPCAL1, SMYD2, ANXA2, KIT, FEM1C, TBC1D16, LYPLAL1, WSCD1, AZGP1, UAP1, YTHDC1, LMF1, KLF8, TRIB1, TLE1, ESRRG, NBPF14, UBE2NL, SLC16A7, MANEA, TFAP2C, GNPTAB, MAD1L1, PARVB, NPIPA7, POLA2, VIPR2, SEPHS1, PLOD2, NPAT, CRCP, AASS, ARID1A, EDN1, CEP95, SNX25, BAIAP2L1, CDH6, PDS5A, RFX3, FBN1, DAB2IP, TRIM43, KLHDC4, THAP12, SLC25A24, SLC16A14, ITPRIPL1, ZFAND3, CPM, PHF14, ANO2, SLC25A21, EVL, ATXN7, KPNA1, DCLK1, NRSN1, DAB1, UBE3B, NBPF8, C18orf63, MACF1, TRAPPC3, YWHAZ, BMS1, TFPI, POLI, GRIK2, TECTA, ZBTB35, HACE1, HS6ST2, ATP7B, PLEKHA8, PLEKHA6, NOVA1, KLF4, GOLIM4, PRMT6, LAMA3, MAP3K4, AGTR1, FAM174A, KIF26B, SLC15A2, AGBL4, POTED, SEMA3D, KCNF1, PPP2R2C, SKAP2, SUGCT, MCCC1, PLCB1, TOR1AIP2, BMP6, KLHL1, BRD3, KLHL32, MDFIC, ABI3BP, IMMP2L, GRM7, ACSM5, EDA, VGLL4, TANC2, NUP205, CHD7, NEDD4L, DOCK4, SLC36A2, DDR2, IQCB1, SLIT2, ARL6, LHPP, SLC2A14, FAM178B, LUZP2, CA10, TBXA2R, UBXN2B, CNTNAP3, NRDE2, NBPF12, IFT56, TSEN15, HYDIN, ACTBL2, DLGAP2, SSUH2, KIF18A, MED27, GPC6, CFAP91, KIAA1958, GSC, BIRC3, CALD1, XKR9, MPPE1, ACSL3, RIMS2, MON1B, FOXR2, PIK3CG, PTPN3, C2, SLC1A6, NRCAM, MAGEB17, RNF125, RBMS3, IQGAP2, TPH2, RANBP17, BST1, SPSB4, HSD17B6, OR2F1, GRIK3, CCDC179, RPS6KC1, SLC25A48, CDH18, DEUP1, LAMA1, NPS, SLC7A13, STARD13, PLD5, MOB3B, SLC30A10, ZNF385D, MYSM1, GRB14, C12orf75, ACSF3, CFAP20DC, FECH, HECW2, RASEF, MGST1, NPLOC4, KCND2, KMT5B, IRX4, SEMA5B, STAT3, CARMIL1, TTC5, TPRG1, ABO, MGAT4C, PANK3, GJD2, CLDN11, C8orf34, MYO3B, RAB29, FBXO48, MAEL, PMVK, ERBIN, PARP12, CTBP2, IL20, SBF2, GNGT1, HPD, ZNF248, CCDC192, NAALADL2, ATRNL1, LARGE1, ARHGEF12, SPEF2, TMCC1, ICOS, TSPAN7, PTK2B, PLCL1, SLCO1B3-SLCO1B7, DAPL1, FAM3B, NEK10, GPR155, LSAMP, TF, ARHGAP26, NDUFA10, IL1RAPL1, PTPRT, RNFT2, CAP2, MKRN3, FSTL4, PCBP3, NSUN2, HHAT, PRLHR, LANCL2, TBC1D22A, CACNA2D3, NREP, SHH, NTAQ1, MAP2K4, EGFR, EFHB, KIAA0753, ZNF365, REV3L, PRXL2C, RYR2, MRPL21, KCND3, GPAM, CDK10, SGCE, SCFD2, PDGFC, TCHP, MTHFD2, NUDT3, SNTN, LYN, DIPK2A, DNAH5, RNF103-CHMP3, LEPR, CBLB, TMEM108, NT5DC3, NADK2, REV1, CCDC185, C6orf118, VPS72, CX3CR1, WWTR1, TAFA2, LDLRAD4, ADAMTS12, FKBP5, FRAS1, ARAP2, HROB, RNGTT, LRRC3B, CDC14C, OTX2, MYO1D, FAT1, LZTS1, SARNP, SEC16B, CRPPA, ATP8B4, ZNF521, RTN1, ANK2, PALM2AKAP2, PKHD1, SEMA6D, CARD18, PSKH2, IL16, LNPK, PFKFB2, SEMA3E, TNFSF4, VPS13D, TMEM117, LINGO2, EDNRB, PAG1, ADGRV1, GLCCI1, INTU, TMEM260, CST9, CIMAP2, LRIG1, CYRIA, HECTD4, CRYBG1, LRRC4C, NIPSNAP1, ADAMTSL1, C1orf141, NR2C2, ITFG1, AP1AR, CELF2, SPART, EPHB2, LRP12, FSCB, MAD2L1, TRIP12, GFOD2, MON2, EIF4E2, ARHGAP39, ATXN7L1, ANO6, SRD5A1, WBP2NL, ATL1, FBXL13, MTOR, ERCC4, SLITRK3, PDK4, ELF3, SESN1, KRR1, TMEM68, ANKUB1, SCUBE2, PTPRO, CNTLN, PDIA4, KCNH8, FUT9, GMCL2, MYLK, ST8SIA6, ARHGEF28, CRB1, MMUT, SLF2, SLC38A2, VAV3, ARMC2, SYT1, ADTRP, TAS2R39, HCN1, PDGFRL, KIF16B, NPFFR2, HNRNPA3, ERICH1, PPP1R1C, ELOF1, CD93, BMPR1A, NOX1, NRG3, STK3, KCNJ3, PLGRKT, ATXN10, TMBIM6, OR5AN1, CEP85L, DNAJC7, NAMPT, DCD, HGD, ESR2, PI4KA, BPNT2, FAM111B, POLH, ANKRD36, OR1L3, ANKH, BRD1, PPP1R12A, ULK4, FRMD4B, KCNMB4, DISC1, HNF1B, PPP1CB, OTOGL, ENOX2, CPVL, CRYBG3, CD180, SEM1, DST, SLCO2A1, HINT1, FSTL1, BTLA, MYBPC1, DDB1, FAT3, RALGDS, COL6A6, CNTROB, KRT73, SPRED2, LEKR1, ARPC4, VLDLR, PLSCR2, PDE11A, LAMC2, VWF, EFNB1, MYRIP, HMMR, HS3ST2, BDH1, C1orf115, PRR16, ADAMTS13, LYPLA1, BRCA1, PLXNA2, HVCN1, GREM1, ARL4A, ANKRD1, MAP2, FARS2, GSE1, ZNF280D, MTERF1, SUSD4, BRMS1L, COL6A3, GOLGB1, EDEM1, GLRX3, UBE2U, GARIN2, TMEM266, ARRDC3, LBP, ALB, SHISA9, GPD1L, TSHZ2, MYT1, SERPINA5, PNISR, SEMA3C, PDZD2, ZNF804B, BMPR1B, CCN4, PAX1, NRIP1, SV2B, MSRA, SLC6A17, WASHC4, TNRC6A, CD55, INPP4B, FBXO8, AGMO, SLC37A2, LRMDA, DMRTC1, UNC13C, SLC2A12, TYRP1, TSPAN12, TG, MIA3, REPS2, PDE8B, CD163L1, PTPN14, AKAP7, PDE4B, SNRNP48, BCAS3, GLI2, TCERG1, NACA2, ARPC2, SLC26A7, SLC4A4, LRRC8B, CCSER1, CPQ, BET1, MRGPRD, CATSPERB, GALC, KLF12, TMC6, ZFYVE9, GABRG3, ADCY2, URGCP-MRPS24, DPY19L2, FIGNL1, SCAP, TRIM36, LRRN2, CACNA1C, PIGK, POLQ, CSMD3, ADGB, AMMECR1L, FEN1, SLC26A3, ADAMTS17, SRRM1, ASAH2, PDSS2, DSCAM, EPHA4, ADGRB3, ETV1, FOXD1, CAPN13, SMYD3, DNAH9, PIP, RPF2, MSN, CHL1, CDK6, TFAP2D, PIAS1, TMEM17, ADGRG2, NIPSNAP2, ARHGAP6, NUDCD3, DGKB, SND1, NSD3, KRTAP13-2, FAM117B, SLC9A9, ARHGAP10, NIN, XPNPEP1, VDR, NR5A2, FAM163A, CNBD1, COL6A5, SKI, USP34, ZZEF1, RIPPLY2, METTL4, POTEB2, HRH1, MTMR12, FERMT2, TRAF3IP2, SP4, USP25, USP10, DPP6, TAS2R16, SPATC1L, SLC30A1, TRIM43B, COX5B, RARB, C16orf82, MRTFB, GRIK1, RPN1, PCSK5, ZBTB40, SMIM30, SLCO4C1, NT5C1B, PDCD6IP, ZMAT3, AARS1, GRHL1, SERPINE3, DLD, KLF15, ZNG1E, C2orf72, WASHC5, TNIK, CPNE4, PRLR, SLC26A4, OSTC, TRIM9, UBN2, MFAP3, HDGFL1, PRKD1, FAM89A, PCLO, TTC29, SHISA3, IDO1, PIP4P2, PARP11, SSBP2, CNTNAP5, FGGY, SLC13A1, SUCLG2, DIS3L2, SNCAIP, KCNE4, KCTD8, USH2A, DMC1, CTNNB1, CAAP1, PLCB4, FAM3C, KIAA1328, CDC42EP3, PAAF1, UTRN, RASSF6, ARPP21, ANKRD55, AFF3, GTPBP10, PRDM4, TMEM170B, INMT, KHDRBS2, NUDT16, ZPLD1, STK38L, WDR75, FYCO1, ANKHD1, LOC389831, ANKS1B, MSR1, RNF10, SETD3, TBC1D4, PRKN, CNPY3, POTEB3, CCDC190, ARX, CACNA1E, TIMD4
Column: 41467_2020_20820_MOESM5_ESM.xlsx-Supplementary_Data_2-Unnamed_22
Caption: In SPOP-mutant prostate cancer, several dysregulated SPOP substrates (e.g., NCOA3, TRIM**2**)  Supplementary Data 2

Genes (590): UQCRH, GADD45G, PRR12, DIPK2A, KIF26B, PRSS16, SRRT, NCOR2, IQCJ-SCHIP1, BRD1, HSPA8, PWWP2B, NDUFB10, STEAP2, MIPOL1, GRIN2B, SUPT6H, DDHD2, PXDN, OR2K2, GREB1L, PCBP2, CUL5, TBC1D9B, ADARB1, ATL3, MMP26, PUM1, SNRNP70, TMED3, MSL2, PLD1, CHD6, DDIT4, DELE1, RPS3, KCNMA1, TACC3, SUN1, ACP3, EPCAM, ADGRG6, CD9, CTDSPL, NET1, H4C15, ZNF385B, GSTP1, KCNH5, ABHD2, IFNGR2, ZNF816-ZNF321P, HNRNPA1, RPL37, CSNK1D, TRAF4, SAXO4, RIPK4, NEU1, UPF1, TP53, KANSL1, CHODL, TLE3, UBC, NSUN4, CKB, PHF21B, SUMF2, TAF1D, MIA3, SLCO4A1, ZNF331, ATP5F1B, ZFAND2B, RILP, MIDEAS, LAMB1, IQGAP1, MRPL58, RSRC2, TXNRD1, C4orf33, CITED2, SLC38A1, CWC22, TOLLIP, ABL1, FNDC3B, ZNF649, FBXO9, ANKRD40, SLC25A33, SRSF1, SCARB1, RERE, AR, HMBS, UTRN, AP1B1, KBTBD2, GALR1, FBXL14, PLAT, MFHAS1, DDX47, ZNF716, LTO1, RNF145, SLC37A1, DYNC2I1, MESP1, RPL3, ARHGEF7, KRT86, EML6, GRIN1, SCAF8, RNF41, NLN, SPON2, YWHAZ, PTGES3, CPA6, NDRG1, PRPF8, LRRFIP1, SKI, AOPEP, RBM39, MCL1, EHF, KRABD2, RPL27A, BKGD, RPL18, MACO1, PCLO, NSUN2, RAD21, CXCR4, CD5, CEBPB, ZNF586, ZMYND8, MNT, SIM2, KLC1, SAE1, ST7, NR2F2, RPS18, IGF2BP3, PIM1, TIMM22, WDR26, PPP1R1C, HOXA9, NMT2, SIK3, EPN3, RCC1, PRAC1, SSU72, ZFX, TOP6BL, PHB2, FCHSD2, PPP3CA, ZBTB16, ENO1, RPS29, BLCAP, C6orf132, RBM14, SREBF1, SIRAL2, SDHA, TMPRSS2, ECI1, SF1, CLK3, BCOR, PLPP5, ABCA13, FASN, ILF3, FLNB, LRATD2, ADAMTSL3, MCCC2, MYZAP, CCT6A, ACACA, CMBL, HMCN1, SLC38A2, PRLH, RBM14-RBM4, SRSF2, RCC2, EIF3H, RPL10A, LTBP3, STIP1, BRI3, CHD2, NAA38, RHPN2, RAB20, FGF13, RPL6, SREK1, TENM4, ZNF217, VPS37B, CLCA2, FAM20C, UQCC2, SLC45A3, MBNL2, IRF2BP2, GAPDH, TGIF1, WNT5A, CPNE4, TRIM8, SEPTIN9, GATA2, CBFA2T2, CCDC47, HNRNPC, CSTF1, NAALADL2, MLLT3, MRPS26, E2F7, CACNA2D1, LCOR, SLC2A1, FAM43A, CANT1, RARB, GPR137, ID2, CREBZF, PLPP1, KPNB1, RPS9, PRUNE2, OAZ1, TPT1, RPL26, TCEA3, RUVBL1, RAP1GAP, KLF4, LRP5, SPINT2, SF3B2, MATR3, SLC35B2, UBA2, GOLGA3, RPS19BP1, GRK2, RPL23A, TBCD, SDK1, GCN1, RPL41, RPS6, RPLP0, GRHL2, EFNA5, PDE4D, RPL4, ARHGDIA, FAM222B, ACIN1, KLK2, TLE4, SRCAP, MCM7, CLSTN2, RPL28, DIDO1, DESI2, LAMA3, CASZ1, EPS15L1, ARID4A, RALY, PRPF6, TAS2R16, TSC22D1, MESP2, SETD1B, RMND5B, NDRG3, LIMD1, SLC50A1, ORC5, TTC6, TANK, RPL14, RPL12, CSKMT, ALG10, SLC19A1, ATG16L1, ZNF550, ANKRD6, FAM174B, ADGRL3, CYB561, SMS, CBX4, URB1, XKR9, BMAL1, PTBP1, SRSF7, FYCO1, EIF4A2, FOXA1, QRFP, ADAR, POLM, NAPA, RNF44, DLG2, DOP1B, FOXN3, SSBP3, MAML1, BAIAP2, HOXB13, GRM7, PUM2, NUDCD3, KMT2A, GRID2, METTL23, ZNF503, HNRNPL, RASGEF1B, DDX56, MED15, CLK1, ESRRA, FBXO15, RPRD1B, EIF4B, EXD2, TBX3, BPY2, DPH6, GOLPH3, TASP1, GAL3ST1, LRIG3, SH3RF1, SAFB2, RPL8, TRPM4, LARP4B, TMEM45B, CCND1, PCF11, NEUROD1, H4C3, CRYBG1, EEF2, RPL13A, PTPRB, RPL18A, QTMAN, YBX1, RPS7, RPS19, BCKDHB, ADRA2A, PRKCH, DOCK4, TUBB4B, SLC60A1, C1orf116, SRSF3, RASSF3, ERG, COPS6, RBM7, EEF1A1, RPS8, RPL17-C18orf32, XBP1, RAB30, THAP9, U2AF2, ZNF787, RABL6, GLUD1, NKIRAS1, ZFYVE21, AMD1, MRPL20, ARHGAP35, HIPK2, RBM4B, H3-3B, GPAT3, SLC3A2, PTMA, FAAP24, BRD2, NKX3-1, LUZP1, THSD4, RPL19, HOMER2, IZUMO3, UBE3C, FERMT2, MYO1C, CBR4, SNX22, SNAPC4, XRCC5, MNX1, YTHDF1, C1QTNF3, PREX1, SPOCK3, RPLP1, IRF2BPL, GPR160, USP36, CTBP1, RNF213, PNPLA7, NPEPPS, EMCN, ABTB2, ST20-MTHFS, GCOM1, ATF4, LARGE1, RDX, ERBB4, UBR5, NELFB, FKBP4, P4HB, ABR, IQCN, PARP8, MARK2, SST, EIF5, PACS1, FOXK1, TMEM100, TRIB1, ALDH1A2, SLC35E1, PDHB, NUP54, HNRNPH1, MYH9, UBR4, L3MBTL1, FNBP1L, GUCY1A1, SOX4, ODF2, TXNIP, MACROD1, PAFAH1B1, ANKRD10, H4C5, DPY19L2, SURF4, L3MBTL4, ATP13A4, AKAP7, ABHD18, ARF6, COX20, TRMT44, AKAP9, FBXO21, LRRC47, MID1, DHX9, MRO, FGF9, CDK5R1, IGF1R, STK11, ACSS1, RPS10-NUDT3, NFKBIA, ITPR1, CTPS1, RACK1, EIF4G1, COL5A2, AGAP3, HOXA13, STXBP5L, NACA, NRG3, PPP4R2, LRPPRC, RPS15, RTN4, ABHD17A, APLP2, FBXO10, LSAMP, PARP1, ALDH1A1, DLX1, KLF3, UBE2O, NDUFS4, SGK3, VPS51, DNAJB14, ZNF587B, MRPS23, PDE9A, AFF1, COBL, DAZAP1, AKR1A1, H4C2, COG1, NPLOC4, ACAA2, MAZ, TTI1, PROM1, ESRP1, CCNL2, ACTG1, NFIX, TLCD1, TNS3, DGKH, RGMB, YWHAE, TPCN1, ZNF614, TEX2, PRAC2, CDC42BPB, NR1D2, TET3, GPAM, BRS3, EPB41L4B, SUMO2, MYO1D, ZNF775, INTS7, AGPAT3, TNFSF8, RIPOR2, LSS, PPP2R1B, UBE2E1, SMARCC1, SMIM7, NYAP2, PMEPA1, GLI3, WNK1, TUBB, KIF22, CASP2, NUB1, RBMS1, RBM15, NFIB, CSNK1A1, RAMP1, CANX, MTERF4
Column: 41467_2020_20820_MOESM22_ESM.xlsx-Supplementary_Data_19-Unnamed_22
Caption: AR/ERG co-bound genes (e.g., p21/CDKN1A) (Fig. 5f, g, Supplementary Fig. 9a–e, and Supplementary Data **19**)  Supplementary Data 19

Paper: PMC7854732 (part 2 of 4)
